Paper: PMC4728644
Source: Rummagene, which extracts columns of genes from supplementary tables. Genes are given as human symbols even where the study used another organism, and not in the table's order.

Column: nutrients-08-00030.nxml--Gene_Symbol
Caption: were increased in expression and one was decreased in expression after the fat challenge (**Table 4**)  The differentially expressed genes in sputum from healthy controls at 4 h post-meal compared with baseline with a fold change greater than 1.5 and direction of change in regulationRGS2KRT13BASP1S100A9ANTXR2PRDM8C16orf7SSBP1PGS1EID2BATG2APOFUT1MSMBSLC2A6
Genes (25): A2ML1, ATP6V0A2, CCL5, CD3D, CD6, COL8A2, ELF3, ETV5, GIMAP8, GRAP, HLA-DMA, HVCN1, MAL, NLRP12, OAS2, PPARD, S100A16, S100P, SEMA3E, SLAMF6, TMPRSS11B, TMPRSS2, TSPAN33, TXNRD1, VCAM1

Column: nutrients-08-00030.nxml--Symbol
Genes (14): ANTXR2, ATG2A, BASP1, EID2B, KRT13, MSMB, PGS1, POFUT1, PRDM8, RGS2, S100A9, SLC2A6, SSBP1, VPS9D1
